Paper: PMC6555615
Source: Rummagene, which extracts columns of genes from supplementary tables. Genes are given as human symbols even where the study used another organism, and not in the table's order.

Column: esmoopen-2019-000505.nxml--Gene
Caption: thus improving the diagnostic and the classification process, as well as the therapeutic approaches (**table 1**)  List of current approved molecular-driven treatmentsABLmutant ABLPDGFRaPDGFRbJAK2FLT3KITEGFRVEGFRHER2ALKBRAFBRCA
Genes (8): ALK BRAF EGFR ERBB2 FLT3 JAK2 KDR KIT
